Paper: PMC7005625
Gene lists read by software from the paper's tables and supplementary files (Rummagene). Names were converted to human gene symbols, whatever the organism studied; row order is not kept.

Column: MGG3-8-e1079-s004.xlsx-Sheet1-Gene
Caption: we performed NGS test on plasma samples obtained from the 31 BC patients (Table **S2**)  Click here for additional data file
Genes (155): MSH6, ARAF, ETV4, GRIN2A, TEK, SDHB, EGFR, LZTR1, TNFAIP3, ATRX, SRC, XRCC1, CDKN1B, SMARCA4, CDK6, ERBB4, IDH1, RUNX1, ADH1B, POLE, TOP2A, CRKL, ERCC3, ERBB3, RET, CHEK2, SOX2, CYP2B6, PIK3CA, RRM1, MYD88, CHD4, BARD1, POT1, FGFR4, HNF1A, KMT2B, RICTOR, MYC, PLK1, ESR1, TP53, TSC1, PIK3R1, GNAS, SDHA, MEN1, ROS1, GRM3, DDR2, SETD2, RAD50, FANCA, MLH1, TPMT, CDKN1C, NSD1, POLD1, DICER1, AR, MAP2K1, MUTYH, DNMT3A, ATR, SUFU, KMT2A, FGFR3, FLCN, FLT1, BRCA2, FANCD2, VEGFA, PALB2, PDK1, MED12, CDH1, UGT1A1, APC, SMO, TYMS, SF3B1, HRAS, ARID1A, PTCH1, PRKAR1A, PRF1, PIK3C3, SDHC, AXL, YAP1, BRCA1, EMSY, NKX2-1, BUB1B, KDM5A, BRIP1, HGF, PRDM1, PMS1, NFKBIA, CDA, MAP3K1, SMAD3, INPP4B, PAK3, NTRK1, MTHFR, XPC, NOTCH2, CYLD, NQO1, TTF1, RECQL4, RNF43, TET2, TSC2, MPL, PDGFRA, GATA6, BRAF, ERCC2, EPHA3, NRAS, NOTCH1, BLM, CDK12, CEBPA, CEP57, GSTP1, MET, RPTOR, CBL, ATM, MSH2, PAX5, CTCF, DPYD, KIT, NF1, FANCC, FAT1, PDE11A, PRKCI, CREBBP, CHEK1, ERCC5, BTK, FANCL, PTEN, FGFR1, ALDH2, CYP2D6, EPCAM, ERBB2, GNA11
